Paper: PMC11574802
Source: Rummagene, which extracts columns of genes from supplementary tables. Genes are given as human symbols even where the study used another organism, and not in the table's order.

Column: main.nxml-Table_2-Gene
Genes (6): FANCC BRIP1 SLFN11 BBC3 ATR BCORL1

Column: mmc1.pdf-0-MDC1
Genes (52): PREX2 SPEN ARID1B SPTA1 FLT1 BLM DOT1L RICTOR SLFN11 BRCA1 KMT2D PDGFRB EP300 NOTCH3 NOTCH1 POLD1 ROS1 SETD2 ATM APC ATR PRKDC TP53 MAGI2 CREBBP DICER1 FANCA TET2 PLCG2 AR SNCAIP GNAS DDR2 FBXO11 CSF1R ADGRA2 CARD11 MET BBC3 POLE ARID1A BCLAF1 CHD8 FANCD2 PIK3CG RET MGA BRIP1 MED12 FAT1 NTRK3 LRP1B

Column: mmc2.xlsx-SamiUlHaq_Lok_Lab_Hybrid_Captur-Supplemental_Table_1_List_of_cancer_predisposition_and_SCLC-specific_genes_in_the_hybrid-capture_panel
Genes (191): MED12 AR FBXO11 TSC2 JAK2 ERBB3 RB1 CREBBP SETDB1 SOS1 MYC CTNNB1 FLT4 IKBKE ERBB4 GATA3 IL7R POLD1 KAT6A FANCL PDGFRA TGFBR2 ROS1 POLE ZRANB3 BRCA1 EPHA3 RHEB MYCN SLIT2 FANCF RAD51C BLM PRKN TENT5C CSF1R KDM6A SMO FANCC ZNF703 ESR1 GNAS JAK3 ARHGAP35 TAP1 ELF3 FGF23 RAD51D TSHR LZTR1 MAP4K3 AKT2 ARID1B NTRK3 MCL1 AXL SMAD3 MAP3K1 MITF BARD1 HLA-B RPTOR FANCE BBC3 TPX2 RBM10 TNF STAG2 FGFR3 EZH1 ALK PTEN CDC73 NOTCH1 ERBB2 NOTCH3 DAXX ADGRA2 CD1D LRP1B PREX2 IRF6 MSH6 PALB2 RUNX1T1 MLH1 QKI HSP90AA1 APC EPHB1 ZNF750 RAD21 MYOCD MSH2 NOTCH2 PIK3CA BAP1 H4C5 TP53BP1 IRF4 DICER1 FGF3 PLCG2 EP300 TRIM23 KEAP1 KDM5A BRCA2 KRAS TP53 BRAF SMARCA4 EPHA5 SLFN11 FGF4 PTCH1 IRS2 ARID1A CEP76 FANCA KMT2D NKX2-1 CHEK1 ALPK2 HGF ACVR1B BCL2L11 RET FLT1 DNER RPL5 CARD11 TET2 RAD51 PARP1 KMT2C CHD8 BAD PCBP1 MGA FANCD2 MUTYH MPL SGK1 SNCAIP FGF10 KMT2A MET STX2 PRKDC PIK3CG MDC1 KIT IDH1 ATR ATM BRIP1 BCLAF1 FBXW7 ZNF217 MYCL SETD2 DOT1L EGFR FGFR1 SPTA1 PDGFRB STK11 MAGI2 SPEN GATA1 CTCF CDKN1B BCORL1 NTRK1 CDKN2B RICTOR TSC1 GATA6 IGF1R ATRX SDHA FAT1 DDR2 PDCD1LG2 FANCG NFE2L2 PIK3R2 CHEK2 CBL BCOR

Column: mmc3.xlsx-Sheet1-Unnamed_6
Genes (100): FANCA ZNF750 AR ERBB2 PTEN FLT1 AXL PLCG2 ATR TET2 PRKDC PREX2 FANCL TAP1 PDCD1LG2 CHD8 TP53BP1 IGF1R BRIP1 IRS2 KMT2C MGA BARD1 KDM5A FGF4 RBM10 CD1D FGF3 RICTOR FBXO11 SPEN ARID1A BRAF RET DOT1L POLD1 TPX2 MAGI2 PRKN ALK RB1 IL7R EPHB1 TSC1 ALPK2 H4C5 ROS1 KMT2D ARID1B SETD2 PTCH1 BLM SMARCA4 KRAS MSH6 PIK3CA MDC1 SLIT2 ATM TNF APC CARD11 DDR2 FGFR1 ATRX DNER DICER1 FAT1 NOTCH1 FANCE NTRK3 PIK3CG ZRANB3 FGFR3 PALB2 NOTCH3 BRCA1 MPL SNCAIP CSF1R CREBBP ADGRA2 LRP1B SLFN11 NTRK1 PDGFRB MED12 EP300 SMAD3 KMT2A MYCN RAD51D FANCD2 POLE MET JAK3 FLT4 IKBKE BCLAF1 SPTA1

Column: mmc4.xlsx-List_of_CHiP_somatic_variants-Unnamed_5
Genes (12): MDC1 TP53 GNAS STAG2 MGA PRKDC BCLAF1 TET2 FLT1 MED12 PLCG2 BRCA1
